Paper: PMC10725955
Source: Rummagene, which extracts columns of genes from supplementary tables. Genes are given as human symbols even where the study used another organism, and not in the table's order.

Column: Table_1.xlsx-Sheet1-B_cell_marker_genes
Caption: through the application of the Wilcoxon-Mann-Whitney test, revealing 116 distinct genes with significant differences (**Table S1**)  Click here for additional data file
Genes (93): ANKRD28, BANK1, BASP1, BIRC3, CCDC50, CCND2, CD27, CD37, CD38, CD74, CD79A, CD79B, CITED2, CPEB4, CPNE5, CXCR4, CYBA, CYTIP, DERL3, DNAJB9, EAF2, EVI2B, FCRL5, FKBP11, FKBP2, FOSB, GPR183, GYPC, GZMB, HERPUD1, HLA-DPA1, HLA-DPB1, HLA-DQA1, HLA-DQB1, HSP90B1, HSPA1A, HSPA1B, HSPA6, HSPH1, IGL, IGLL1, IGLL5, IRF7, IRF8, ISG15, ISG20, ITM2C, JCHAIN, JSRP1, LAPTM5, LSP1, LTB, LY96, MANF, MEF2C, MS4A1, MYDGF, MZB1, NCF1, PHPT1, PIM2, PLAC8, PLPP5, PNOC, POU2AF1, POU2F2, PRDX4, RABAC1, RGS1, RGS2, RNASE6, SDF2L1, SEC11C, SEL1L, SEL1L3, SELENOK, SELL, SLAMF7, SPCS1, SPCS2, SPCS3, SSR4, TCF4, TENT5C, TNFRSF13C, TNFRSF17, TXNDC11, TXNDC15, UBE2J1, VPREB3, XBP1, YPEL5, ZBP1
